Source: Rummagene, which extracts columns of genes from supplementary tables. Genes are given as human symbols even where the study used another organism, and not in the table's order.

Genes (6): ASTN1, DLX1, ITGA4, RXFP3, SOX17, ZNF671
Column: 12885_2023_Article_10628.nxml--Unnamed_0
Caption: the GynTect® positive rate of every marker in cervical precancerous and cancerous lesions (Table **2**)  The positive rate of every methylation marker in cervical precancerous and cancerous lesionsMethylation markerASTN1DLX1ITGA4RXFP3SOX17ZNF671GynTect®

Paper: PMC9940376
